Source: Rummagene, which extracts columns of genes from supplementary tables. Genes are given as human symbols even where the study used another organism, and not in the table's order.

Genes (27): CCL2 CCR7 CCR8 CD163 CD19 CD2 CD3D CD3E CD68 CD79A CD86 CD8A CD8B CEACAM8 CSF1R CTLA4 FAP FOXP3 GZMB IL10 IRF5 LAG3 MS4A4A MT-CO2 STAT5B TGFB1 VSIG4
Column: Table1.DOCX-0-Gene_markers
Caption: Click here for additional data file

Paper: PMC9207330
